Paper: PMC5217260
Gene lists read by software from the paper's tables and supplementary files (Rummagene). Names were converted to human gene symbols, whatever the organism studied; row order is not kept.

Column: 12864_2016_3452_MOESM1_ESM.docx-3-Gene
Genes (5): HOXD10, HOXD11, HOXD12, HOXD13, HOXD9

Column: 12864_2016_3452_MOESM1_ESM.docx-5-Gene
Genes (5): CREB5, ITGA11, OR5B3, RCBTB1, VWF

Column: 12864_2016_3452_MOESM4_ESM.xlsx-ia-DMSs-UCSC_RefGene_Name; 12864_2016_3452_MOESM3_ESM.xlsx-ia-DMSs-UCSC_RefGene_Name
Genes (1038): A1BG, ABCA1, ABRAXAS1, ABTB3, ACADSB, ACAP1, ACAP3, ADAM11, ADAMTS3, ADAMTS9, ADAMTSL5, ADAP1, ADARB2, ADCY1, ADCY9, ADCYAP1R1, ADGRA1, ADRA1D, ADRA2A, ADRB1, AFF1, AGAP3, AHDC1, AIM2, AKAP5, ALG6, ALKAL2, ALPK2, ALPP, ALX3, ALX4, AMDHD1, AMN, ANGPT4, ANKK1, ANKRD10, ANKRD11, ANKRD13B, ANKRD44, ANKRD9, ANO2, AOPEP, APOB, ARFGEF3, ARHGAP31, ARHGAP44, ARHGDIG, ARHGEF10, ARHGEF26, ARHGEF28, ARL5C, ARMC2, ARMH4, ARNT2, AS3MT, ASB16, ASB2, ASCL2, ASGR1, ASH1L, ASIC2, ASPG, ASPHD2, ASPSCR1, ATF5, ATF7IP, ATOH1, ATOSA, ATP10A, ATP1A3, ATP6V0C, ATP6V1B1, B3GNT9, B4GALNT1, BAIAP2L1, BAIAP2L2, BARHL2, BCL6B, BICDL1, BICDL2, BIK, BIN3, BMP2, BMPR1A, BMPR1B, BNC1, BNC2, BORCS5, BRF1, BSND, BTBD18, BTBD3, C10orf120, C1QL1, C1QL3, C1QTNF4, C1orf185, C3, C5orf52, C7, C8orf34, CA13, CA6, CAB39L, CABP7, CACHD1, CACNA2D1, CACNG4, CACUL1, CAMTA1, CAPN1, CASZ1, CATSPER4, CAVIN1, CAVIN3, CBFA2T3, CBY3, CCDC57, CCDC85C, CCDC88B, CCDC88C, CCL25, CCND1, CCNI2, CD1D, CD22, CD226, CD48, CD6, CD93, CDAN1, CDC42BPB, CDH23, CDH4, CDH6, CDH8, CDK14, CDK2AP1, CDK4, CDS1, CEACAM4, CEACAM7, CEBPE, CELF3, CELF5, CELSR1, CERS4, CES4A, CFAP100, CFAP157, CFAP58, CFAP65, CFAP77, CFAP90, CHCHD6, CHCT1, CHD7, CHD9, CHIT1, CHL1, CHP2, CHRNB1, CHRNB4, CHST5, CIART, CIMAP3, CKB, CLASRP, CLDN23, CLDN7, CLEC3B, CLIC6, CLMN, CLYBL, CMTM8, CMYA5, CNGB1, CNIH2, CNIH3, CNN1, CNNM1, CNOT2, CNPY3, CNTN4, CNTNAP1, COBL, COL14A1, COL1A2, COL22A1, COL5A3, COL9A2, COL9A3, COLEC10, COLEC12, COTL1, CPEB1, CPLX1, CPLX3, CPNE8, CPNE9, CPXM1, CR1L, CRAMP1, CRB2, CRIP2, CRTAC1, CRX, CRYL1, CSDC2, CSMD1, CSPG4, CSPG5, CTPS1, CUEDC1, CUZD1, CX3CL1, CYP1B1, CYP26B1, CYP26C1, CYP27C1, CYP2B6, CYP4F12, CYP4F3, DAB1, DAB2IP, DAND5, DBP, DBX1, DCBLD1, DCHS2, DCP2, DDAH2, DEAF1, DEFA5, DENND3, DES, DGKQ, DHRS3, DHX58, DIAPH3, DICER1, DIRAS1, DKK2, DKK4, DLGAP2, DMRT1, DMTN, DNAAF5, DNAH1, DNAJB6, DNAJC6, DNAJC9, DND1, DOC2A, DOK5, DPP10, DPP6, DPP9, DPYSL5, DRC5, DRC7, DRD5, DUSP2, DYNAP, EBF1, EBF3, ECEL1, EFNA5, EFNB2, EFR3A, EGLN1, EHD4, EIF2AK4, EIF4G3, ELL3, ELOVL2, EML2, EN1, EPB41L3, EPB41L4A, EPHA10, EPHA4, EPHB6, EPOR, EPX, ERC2, ERN2, ERRFI1, ESAM, ESRP2, ETV3L, ETV6, EXOC2, EXOSC2, F10, FABP7, FAM110B, FAM124A, FAM135B, FAM163A, FAM171A2, FAM181B, FAM184B, FAM43A, FBN2, FBN3, FBXL16, FBXL18, FBXL8, FCER1G, FEV, FGF11, FGF17, FGF9, FIGLA, FLRT2, FLT3LG, FNDC1, FOS, FOXD3, FOXE3, FOXG1, FOXI2, FOXK1, FOXK2, FRMD4A, FRY, FSTL4, FYB2, FYN, FZD1, FZD10, FZD7, G0S2, GAL, GAL3ST1, GALNT17, GALNT18, GALNT2, GALR1, GALR2, GALR3, GAS2, GAS2L2, GATA6, GATB, GATM, GBX1, GCM2, GDAP1L1, GDF11, GDF7, GFOD1, GGA2, GGN, GGT7, GHR, GIMAP4, GIMAP7, GIPC2, GIPR, GJA3, GLB1L3, GLI2, GLI3, GLIS1, GLTPD2, GMDS, GMPR, GNA12, GNG11, GNG12, GNG13, GNG7, GPR25, GPR62, GPR78, GPRIN1, GRB10, GRHL1, GRHL2, GRID1, GRIK4, GRIK5, GRIN2D, GRK1, GRK5, GUCA1A, H3C6, HADH, HAND1, HAPLN4, HAS1, HCN1, HDAC4, HEPHL1, HEXD, HEY2, HEYL, HHLA2, HID1, HLA-E, HMX2, HOXA2, HOXA4, HOXA5, HOXB7, HOXC11, HOXC12, HOXC13, HOXC4, HOXD10, HOXD11, HOXD12, HOXD13, HOXD3, HOXD9, HPCAL4, HSPA12B, HSPB6, HTR6, HTT, ICAM5, ID3, IDUA, IFT140, IGDCC3, IGF1R, IGF2BP3, IGSF21, IGSF9B, IL10RB, IL17RD, IL7, ILDR1, ILDR2, IMPG1, INKA2, INPP5A, IQSEC1, IRS1, IRS2, ISG15, ITGA2B, ITGB2, ITPKA, ITPR3, ITPRIP, JAKMIP3, JAM3, JARID2, KAT7, KBTBD11, KCNA4, KCNA7, KCNAB3, KCNE1, KCNH3, KCNH4, KCNJ12, KCNJ8, KCNJ9, KCNK3, KCNN4, KCNQ1, KCNS3, KDM1B, KDM4B, KDR, KHDRBS3, KIF12, KIF21A, KIF5A, KIF5C, KLF4, KLF5, KLHDC4, KLHDC7A, KLHDC7B, KLHDC8A, KLHL14, KLHL26, KLHL29, KLHL35, KPTN, KRT12, KRT74, KRT81, KRT83, KRT84, KRT85, KRT9, KRTAP13-4, KY, LAG3, LAMB2, LAMP5, LASP1, LBX2, LDB1, LDLRAD2, LEMD1, LGI3, LHCGR, LHFPL4, LHX8, LIMD2, LINGO3, LMF1, LMNB2, LMNTD2, LMO3, LMTK3, LONRF2, LPCAT1, LPIN1, LPIN3, LRFN1, LRFN3, LRMDA, LRP1, LRP1B, LRP5, LRPAP1, LRRC3B, LRRC71, LRRK1, LRRN4, LRRN4CL, LVRN, LYPD3, MACROD1, MACROD2, MAFA, MAGI2, MAMDC2, MAN1C1, MAP2K1, MAP3K1, MAP3K11, MAP3K12, MAP3K6, MAP4K2, MAPK8IP1, MARCKS, MAST1, MBOAT2, MCOLN3, MEDAG, MEGF10, MEGF11, MEGF6, MEIS2, MEOX2, MESP2, METTL16, MEX3D, MGARP, MGAT5, MGAT5B, MGMT, MICOS10, MIER2, MINAR1, MLNR, MMP15, MNT, MOB3A, MOS, MPEG1, MPP2, MPP7, MROH6, MRPL23, MRTFA, MT1A, MT1H, MTCL3, MTMR7, MTSS1, MTSS2, MUC5B, MX2, MYADML2, MYH7B, MYO16, MYOM2, MYORG, MYPOP, MYT1L, NACAD, NAPA, NAV1, NAV2, NBEA, NBEAL2, NCR2, NDNF, NEDD9, NES, NEURL1B, NEURL3, NFIB, NFIL3, NFIX, NGF, NIPAL1, NKD1, NKX2-4, NKX6-1, NLK, NLRP6, NOC2L, NOTCH1, NOTCH4, NOVA2, NPB, NPPC, NPTX2, NPTXR, NR2E1, NR2F1, NR4A2, NRBP2, NRG1, NRIP2, NRIP3, NTF3, NTM, NXN, OAT, OBSCN, OCSTAMP, OLFM3, OPCML, OPN3, OPRK1, OR2T34, OR4N5, ORMDL3, OTOP2, OTOP3, OTOS, OTUD7B, OTX1, OTX2, PABPC4L, PANK4, PAPPA, PAQR9, PARD3, PARVA, PATJ, PAX6, PBX1, PCDH12, PCDH17, PCNT, PCNX4, PDCD6, PDE1C, PDXK, PDZRN3, PEAK1, PEAR1, PEBP4, PEX14, PFKFB4, PGAM2, PGF, PGGHG, PHGDH, PHLPP2, PHOX2A, PHOX2B, PHYKPL, PIEZO2, PIGZ, PIK3C2B, PIP5K1C, PITX3, PIWIL1, PKNOX2, PLBD1, PLCD4, PLCL1, PLCL2, PLEKHG2, PLEKHH3, PLIN5, PLPPR3, PLXNB2, PLXNC1, PLXND1, PNMA8B, PODN, PODXL2, POLR3GL, POM121C, POR, POU2F3, POU3F1, POU3F3, PPFIBP2, PPL, PPP1CC, PPP1R12C, PPP1R14A, PPP3CC, PRDM11, PRDM8, PRICKLE1, PRKCZ, PRKD1, PRLHR, PROSER2, PRPF18, PRPH, PRR15, PRRT1, PRRT4, PRSS16, PSD2, PSD3, PTDSS1, PTDSS2, PTGR3, PTX4, PURA, PXDC1, PXDN, PXT1, PYGB, PYY, QRSL1, R3HDML, RAB11FIP4, RAB19, RAB38, RAB43, RAB6B, RAC2, RAI1, RAPGEF2, RARA, RASL10B, RASSF3, RBM24, RBM44, RBPMS2, RCBTB2, REDIC1, REM1, RETREG1, REXO1, RFX1, RGS17, RGS22, RHBDL3, RHOBTB3, RIMS4, RIN1, RINL, RNF144B, RNF145, RNF207, RNF208, RNF220, ROR2, RPA2, RPH3AL, RPL35, RPS6KA2, RSPH6A, RTKN2, RTN4RL2, RUNX1, RXRA, RYR3, S100A9, S100P, SACK1B, SARM1, SBSPON, SCD, SCGB1D4, SCIN, SCN9A, SCRT2, SCT, SDC3, SEC14L3, SEC31B, SECTM1, SELENOM, SEMA3E, SEMA4C, SEMA5A, SEMA6A, SEMA6B, SERINC5, SERPINA5, SERPINF1, SESTD1, SETD7, SFXN5, SGCB, SGPP2, SH2B2, SH2D6, SH3BP4, SH3PXD2A, SH3TC1, SHANK1, SHANK2, SHROOM1, SHROOM3, SIM1, SIX5, SKI, SLC10A2, SLC10A4, SLC10A6, SLC16A11, SLC17A7, SLC22A8, SLC25A10, SLC25A2, SLC25A41, SLC25A42, SLC2A8, SLC32A1, SLC35F3, SLC36A2, SLC45A1, SLC52A3, SLC5A7, SLC68A1, SLC6A2, SLC6A4, SLC6A5, SLC7A10, SLC7A8, SLC8A2, SLC9A3, SLC9D1, SLPI, SMCO4, SMYD2, SND1, SNED1, SOAT2, SORCS2, SOX1, SOX10, SOX18, SPATA18, SPEG, SPHK2, SPIDR, SPIRE2, SPSB4, SPTBN4, SPX, SRGAP1, SRRM3, SRSF12, SSH2, ST14, ST3GAL2, ST6GALNAC1, ST8SIA1, STAT4, STAT5A, STIM1, STK32C, STMN2, STMN4, STPG1, STX1B, SULT4A1, SYCP2, SYNDIG1, SYNDIG1L, SYNGAP1, SYNGR3, SYNPO2L, SYT13, SYT2, SYT7, SYT9, TAMALIN, TBC1D16, TBC1D8, TBCD, TBR1, TBX15, TBX18, TBX4, TCEA3, TCF15, TCF21, TCP10L, TEKTL1, TENM4, TEX26, TFAP2B, TFAP2E, THSD7A, TLCD2, TLR3, TLR5, TLX2, TLX3, TMC2, TMEM102, TMEM121, TMEM132E, TMEM145, TMEM151B, TMEM175, TMEM190, TMEM254, TMEM263, TMEM273, TMEM278, TMEM72, TMEM74B, TMPRSS6, TMTC1, TNFRSF4, TNK1, TNR, TNS3, TNXB, TOMM20L, TOR4A, TOX, TP53I13, TP73, TPBG, TPGS1, TPH2, TPRG1, TRADD, TRAPPC12, TRIL, TRIM15, TRIP6, TRMT44, TRPC3, TRPM4, TRPM6, TSC22D4, TSNARE1, TSPAN5, TSPYL5, TTC22, TTLL12, TUBA8, TULP1, TULP2, TXNDC11, TXNRD2, UBASH3B, UBE2G1, UCN, UFM1, ULK1, UNC5D, UNC93B1, UNKL, UPK1B, UQCC4, URAD, USH2A, USP32, USP36, USP47, UTF1, VAC14, VAT1L, VAX2, VEGFC, VGF, VIPR2, VPS25, VSTM2A, VSX2, VWA3B, VWA5B1, VWA5B2, VWA7, WFDC5, WFIKKN2, WIF1, WNK4, WNT11, WNT5B, WNT6, WNT7A, WTIP, XKR6, YJEFN3, YPEL4, YWHAG, ZAR1, ZBTB46, ZBTB7B, ZC3H12D, ZC3H18, ZC3H3, ZFAND3, ZFYVE28, ZHX2, ZIC1, ZIC5, ZIK1, ZMIZ1, ZMYM4, ZNF229, ZNF233, ZNF236, ZNF385B, ZNF385D, ZNF469, ZNF471, ZNF518B, ZNF578, ZNF648, ZNF709, ZNF710, ZNF738, ZNF775, ZNF786, ZNF862, ZNF875, ZSCAN1

Column: 12864_2016_3452_MOESM4_ESM.xlsx-da_ia_Sasha-gene_name
Genes (11): AGRN, ARHGEF16, CLRN3, CTTN, FOXD2, KCNAB3, LRAT, NBPF11, NRG1, RPTOR, TRIP6

Column: 12864_2016_3452_MOESM4_ESM.xlsx-da_ia_Sasha-genename2
Genes (5): CNTROB, FOXI2, PPIAL4A, PRDM16, SHANK2

Column: 12864_2016_3452_MOESM4_ESM.xlsx-selection_pathways_sasha-also_ia; 12864_2016_3452_MOESM4_ESM.xlsx-selection_pathways_sasha-also_da
Genes (1813): AARS2, ABCA1, ABCA2, ABCC3, ABCD2, ABCF3, ABHD11, ABHD17C, ABR, ABRAXAS1, ABTB3, ACACB, ACADSB, ACAN, ACAP3, ACKR1, ACOX3, ACSF3, ACSL6, ACTG1, ACTL8, ACTR6, ACVRL1, ADA2, ADAM11, ADAM12, ADAMTS16, ADAMTS3, ADAMTS7, ADAMTS8, ADAMTS9, ADAMTSL5, ADAP1, ADARB2, ADCK2, ADCY1, ADCY2, ADCY9, ADCYAP1R1, ADGRA1, ADGRB2, ADGRD1, ADGRG5, ADGRV1, ADI1, ADIPOR2, ADO, ADRA2A, ADRM1, ADSS2, AEN, AFDN, AFF1, AFF3, AFTPH, AGAP1, AGAP2, AGAP3, AGO2, AGPAT2, AGPAT3, AGPAT4, AGRN, AGXT, AHDC1, AIMP1, AJAP1, AK5, AKAP7, AKNA, AKR1E2, ALDH3B2, ALDH7A1, ALG3, ALG6, ALOX5AP, ALPK2, ALPP, ALX3, ALX4, AMDHD1, AMFR, AMN, AMOTL2, AMZ1, ANGPT4, ANGPTL2, ANKFY1, ANKK1, ANKRD11, ANKRD23, ANKRD44, ANKS1B, ANO1, ANO2, ANP32E, AOC1, AOPEP, AP1S1, APAF1, ARAP3, ARFGAP1, ARG1, ARGLU1, ARHGAP44, ARHGEF1, ARHGEF10, ARHGEF11, ARHGEF12, ARHGEF16, ARHGEF19, ARHGEF3, ARHGEF4, ARHGEF7, ARID5B, ARL5C, ARL8B, ARMC2, ARNT2, ARRB1, ARRDC3, ARRDC4, ART5, ARV1, ASCL2, ASCL4, ASGR1, ASGR2, ASPHD2, ASPSCR1, ATAD3C, ATF3, ATF7IP, ATG101, ATG14, ATG7, ATOH1, ATP10A, ATP11A, ATP1A1, ATP23, ATP6V0C, ATP6V0E2, ATP6V1B1, ATP8B3, ATXN1, AUTS2, B3GAT1, B3GNT2, B3GNT3, BAHCC1, BAIAP2, BANP, BCAN, BCAR3, BCL2L14, BCL6, BEND7, BET1, BHLHA9, BHLHE23, BHLHE40, BIN1, BIN3, BIRC7, BLK, BLM, BMP1, BNC2, BNIP3L, BOD1, BSX, BTBD6, BTBD9, BTG4, BUB3, BUD23, BYSL, C10orf105, C11orf87, C17orf75, C1QL3, C1QTNF5, C1orf210, C1orf87, C8B, CA13, CAB39, CABP7, CACHD1, CACNA1C, CACNA1D, CACNA1E, CACNA1G, CACNA1I, CACNA2D1, CACNA2D2, CACNG4, CACNG6, CACNG8, CADM1, CADM3, CAMKK1, CAMTA1, CAPG, CAPN1, CAPN13, CAPN2, CASQ2, CASZ1, CAVIN1, CBFA2T3, CBX2, CBX4, CCAR2, CCDC167, CCDC184, CCDC33, CCDC8, CCDC88B, CCDC88C, CCL1, CCN6, CCND1, CCND3, CCNDBP1, CCNK, CCNL1, CCNY, CCT6B, CD207, CD4, CD47, CD5, CD6, CD82, CDC16, CDC25C, CDC42BPA, CDC42BPB, CDC42EP3, CDCA8, CDCP1, CDH11, CDH15, CDH20, CDH23, CDH4, CDH6, CDIPT, CDK10, CDK14, CDK18, CDK4, CDKN1C, CDON, CDYL, CEBPD, CELF3, CELF5, CELSR1, CENPS-CORT, CENPX, CEP112, CEP85, CERS1, CERS4, CES4A, CFAP20, CGNL1, CHD2, CHD7, CHD9, CHDH, CHL1, CHMP6, CHPF2, CHRAC1, CHRNB4, CHRNE, CHST1, CHST15, CHSY1, CIMAP1B, CKB, CLCN2, CLDN12, CLDN15, CLDN23, CLDN7, CLEC19A, CLEC3A, CLEC3B, CLIC5, CLIC6, CLINT1, CLMN, CLMP, CLN8, CLNK, CLPB, CLRN3, CLSPN, CLSTN1, CLU, CLVS1, CLXN, CMAS, CMPK2, CMTM7, CNGA3, CNGB1, CNOT6, CNTROB, COBL, COG6, COL11A2, COL12A1, COL16A1, COL18A1, COL1A1, COL1A2, COL20A1, COL22A1, COL4A1, COL5A1, COL6A1, COL6A2, COL9A3, COMP, COMT, COPRS, CORO6, CPEB1, CPLANE2, CPLX1, CPN2, CPNE7, CPT1B, CPT1C, CPXM1, CRADD, CREBBP, CREG1, CRIP1, CRIP2, CRTAC1, CRTAM, CRTC1, CRTC3, CRYL1, CSF1, CSF3R, CSGALNACT1, CSNK1A1, CSNK2A1, CSPG4, CSRP1, CST7, CSTF3, CTDP1, CTDSP2, CTIF, CTNNA3, CTNNBIP1, CTR9, CTSD, CTTN, CUL1, CUX1, CUZD1, CX3CL1, CXCL12, CXCL14, CXXC5, CYBC1, CYP21A2, CYP26B1, CYP2W1, CYTH1, CYTH2, DAB1, DAB2IP, DACT2, DAPP1, DAXX, DAZL, DBNDD2, DBX1, DCAF7, DCANP1, DCHS2, DCLK3, DCST2, DCTN2, DDAH2, DDC, DDHD1, DDR1, DDX19B, DDX20, DELE1, DEPDC7, DES, DET1, DFFB, DGKG, DGUOK, DHCR7, DHRS3, DHRS7, DHX36, DHX58, DIAPH1, DICER1, DIO3, DIRAS3, DISP2, DKK2, DLG4, DLGAP2, DLGAP5, DLL1, DLL4, DLX2, DMBT1, DMRT1, DMRT3, DMRTB1, DMTN, DNAAF5, DNAJB6, DNAJC15, DNAJC6, DNASE1L3, DNASE2, DNMT3A, DOCK5, DOK7, DPM2, DPP6, DPP9, DPY19L1, DPYSL4, DPYSL5, DRD1, DRD4, DRD5, DTNBP1, DUOX2, DUS3L, DUSP1, DUSP16, DYM, DYNC1I1, DYSF, E2F8, EBF2, EBF3, EBF4, ECHDC3, ECI2, ECT2L, EFNA5, EFNB2, EFR3A, EGFL7, EGFLAM, EGR3, EHD4, EIF2AK4, EIF3F, EIF4E3, ELAC2, ELAVL4, ELFN1, EMX1, EN1, EN2, ENAH, EPB41L4A, EPB42, EPHA10, EPHA4, EPHB6, EPHX2, EPOR, ERAP1, ERC2, ERI1, ERMARD, ERRFI1, ESM1, ESR1, ETV3L, ETV4, ETV6, ETV7, EVX1, EXOC2, EXOC3, EXT2, EXTL1, EYA4, EZR, F3, F7, FAM110A, FAM110B, FAM131A, FAM170A, FAM171A2, FAM20C, FAM53A, FAM53B, FANK1, FARP1, FASN, FASTKD3, FAT1, FBLN2, FBN1, FBN2, FBXL14, FBXL8, FBXO2, FBXO31, FER1L5, FERMT2, FEV, FEZ1, FFAR1, FGF18, FGF9, FGFR1, FGFR3, FGFRL1, FGGY, FHL2, FKBP4, FKBPL, FLNB, FLRT1, FLT3LG, FLYWCH1, FMNL1, FNDC1, FOS, FOXA3, FOXC1, FOXD1, FOXD2, FOXF2, FOXI2, FOXK1, FOXL1, FOXL2, FOXM1, FOXN3, FOXN4, FOXO1, FOXP1, FOXP4, FOXQ1, FRAT2, FRMD4A, FUT8, FYN, FZD1, FZD10, FZD7, GABBR1, GABRG3, GADD45B, GADL1, GAL3ST2, GALNT14, GALNT17, GALNT18, GALNT2, GALNT9, GALR3, GAS2L2, GATAD2B, GATB, GATD3, GBX1, GBX2, GCNT2, GCNT3, GDAP2, GDPD5, GEMIN7, GET4, GFOD1, GIMAP8, GINS2, GIPC1, GIPR, GIT1, GJA3, GJB2, GJB6, GJC1, GJD3, GJD4, GLI2, GLI3, GLIS1, GLOD4, GLRX3, GM2A, GMDS, GMPPA, GMPR, GNA12, GNA15, GNAL, GNAO1, GNG12, GNG13, GNG7, GNMT, GNPTG, GOT1, GP9, GPC1, GPR146, GPR17, GPR20, GPR25, GPR26, GPR68, GPR78, GPR84, GPSM1, GPSM3, GPX5, GRAMD1B, GRAP2, GRB10, GREB1, GRHL1, GRID1, GRIK3, GRIK4, GRIK5, GRK5, GRM2, GRM4, GRM8, GRN, GSC, GSDMC, GTF2H4, GUCA1A, GYPC, H2AC25, H2BC26, HABP2, HACE1, HAND1, HAPLN4, HAS1, HCFC1R1, HDAC4, HDDC2, HEBP2, HELT, HEMK1, HENMT1, HES1, HEY2, HEYL, HGFAC, HHIPL1, HIC1, HIF1AN, HIF3A, HIPK4, HK1, HLA-C, HLA-DPB1, HLA-E, HLA-F, HLCS, HM13, HMOX2, HMX3, HNF4A, HNRNPA3, HOOK2, HOXA13, HOXA5, HOXB4, HOXB5, HR, HS1BP3, HS3ST2, HS3ST3B1, HS3ST5, HS6ST1, HSD17B13, HSF4, HSPA12B, HSPA2, HSPB1, HSPG2, HSPH1, HTR6, HTRA3, HTT, ICAM5, ICOSLG, ID2, ID4, IDI1, IFITM10, IFITM5, IFNAR1, IFNAR2, IFNAR2-IL10RB, IFT140, IGDCC3, IGF1R, IGF2, IGFBP7, IGIP, IGSF11, IGSF21, IGSF9B, IL17B, IL17C, IL17RD, IL34, IL38, IL4I1, IL7, ING1, INHBB, INPP5A, INSIG1, INSIG2, INTS1, IP6K3, IQSEC1, IRAG1, IRF4, IRS1, IRS2, IRX1, IRX2, IRX3, IRX4, IRX5, IRX6, ISG20, ITGA2B, ITGB1, ITGB6, ITM2C, ITPR3, ITPRIP, JADE1, JAKMIP3, JARID2, JPH3, JUN, KAT7, KAZALD1, KAZN, KCMF1, KCNA10, KCNAB3, KCND3, KCNE1, KCNF1, KCNH2, KCNH4, KCNJ16, KCNJ4, KCNJ9, KCNK15, KCNK3, KCNK7, KCNK9, KCNMB2, KCNN2, KCNN4, KCNQ1, KCNS3, KCTD1, KDM3B, KDM4B, KDR, KHDRBS3, KIAA0319L, KIAA0513, KIAA1191, KIF17, KIF21A, KIF21B, KIF26A, KIF5A, KIF5C, KIFC3, KIT, KITLG, KLF11, KLF13, KLF4, KLF6, KLHDC7A, KLHL17, KMT5B, KNDC1, KRABD3, KREMEN2, KRT7, KRT71, KRT80, KRT85, KRT9, KRTAP13-3, KRTAP13-4, KRTAP5-5, KRTAP5-6, KRTCAP3, KY, LAG3, LAMA4, LAMC1, LAPTM5, LASP1, LAT, LBR, LDB2, LDLRAD2, LEF1, LEMD2, LETM1, LGALS14, LGALS16, LGALS9B, LGALSL, LGI2, LGR6, LHCGR, LHFPL2, LHFPL7, LHPP, LHX4, LHX5, LIMCH1, LIMD2, LIMS2, LINGO3, LMCD1, LMF1, LMO2, LMO7, LMTK1, LMTK3, LMX1A, LMX1B, LONRF2, LOXL4, LPCAT1, LPIN1, LRATD2, LRFN2, LRFN3, LRG1, LRIG1, LRIG3, LRP1, LRP6, LRPAP1, LRRC24, LRRC3B, LRRC4, LRRC52, LRRC8D, LRRK1, LRRN4CL, LRRTM3, LSG1, LSP1, LTO1, LY6E, LY6H, LY86, LYL1, LYPD3, LYPD6B, LZTS1, MAB21L1, MACROH2A1, MAD1L1, MAFF, MAFK, MAGI2, MAL, MALRD1, MAN1A2, MANEAL, MANSC1, MAP1S, MAP2, MAP2K3, MAP3K12, MAP3K14, MAP3K6, MAP3K7, MAP4K1, MAPRE3, MAPT, MARCHF9, MAST1, MAT2A, MATN1, MBIP, MBOAT2, MCF2L, MCM3, MCOLN2, MCRS1, MCTP2, MDFI, MDGA1, MDH2, MEAK7, MED12L, MED13L, MEGF11, MEGF6, MEIS2, MELTF, MEOX1, MEOX2, MESP2, METRN, METRNL, MEX3D, MFSD2A, MFSD6L, MGAT5, MGAT5B, MGMT, MICA, MICOS10, MIEN1, MINK1, MLN, MMP15, MMRN2, MMS22L, MN1, MND1, MNX1, MOB3A, MOG, MON1A, MOS, MPEG1, MPIG6B, MPP2, MPPED2, MPZL1, MRGPRF, MROH5, MROH6, MRPL19, MRPL23, MRPL36, MRPL37, MRPS22, MRPS23, MRPS5, MST1R, MSX2, MTERF1, MTMR11, MTSS2, MTTP, MTX2, MUC20, MUC4, MUC5B, MVB12B, MVK, MXD4, MYC, MYH14, MYH7B, MYO16, MYO1C, MYO3A, MYO9B, MYOG, MYOM2, MYT1L, NAIF1, NAMPT, NARS2, NAV1, NAV2, NBEA, NBEAL2, NBPF1, NCAM1, NCAPH, NCOA5, NCOA6, NCOR2, NCR2, NDRG1, NDUFA10, NDUFA8, NDUFAF8, NDUFB9, NDUFS6, NECTIN1, NEDD1, NEFM, NEIL2, NELL1, NENF, NES, NEURL1B, NEURL3, NEUROD6, NFATC1, NFE2L3, NFIA, NFIB, NFIC, NFIL3, NFIX, NFKBIZ, NGF, NKD1, NKPD1, NKX2-5, NKX6-2, NLK, NLRX1, NMRAL1, NOBOX, NOC2L, NOC4L, NOTCH1, NOTCH4, NPAS3, NPB, NPHP4, NPSR1, NPVF, NR2F2, NR4A1, NR4A3, NRBP2, NREP, NRP1, NRP2, NRSN1, NRTN, NT5C1B-RDH14, NTF3, NTM, NTPCR, NTRK3, NUAK2, NXN, NXPH4, OBSCN, OGFRL1, OLA1, OLFM1, OLFM2, OLFM4, OLFML3, ONECUT2, OPA1, OPCML, OPTC, OR10AD1, OR2H2, OR2V2, ORMDL2, OSBPL2, OTOP3, OTOS, OTUB1, OTUB2, OTUD7A, P2RX2, PABPN1L, PADI1, PANK4, PANX2, PAOX, PAPOLA, PAPPA, PAQR8, PAQR9, PARD3, PARD3B, PARP16, PASK, PATJ, PATZ1, PAX5, PAXIP1, PBOV1, PBX1, PCBP3, PCDH1, PCDH8, PCDHGC5, PCGF3, PCLO, PCMTD1, PDE1C, PDE2A, PDE4D, PDGFA, PDGFD, PDIA2, PDIK1L, PDK2, PDLIM2, PDLIM4, PDZRN3, PDZRN4, PEAR1, PEBP4, PEDS1-UBE2V1, PEG3, PELI2, PEX10, PEX14, PFDN1, PFKFB3, PFKFB4, PGAP1, PGBD5, PGF, PGGHG, PGLS, PGPEP1L, PHF12, PHF21B, PHGDH, PHLDA2, PHLPP1, PHOX2A, PHOX2B, PHTF2, PHYKPL, PIAS1, PIEZO2, PIK3CG, PIK3IP1, PIP4K2C, PIP5K1C, PIPOX, PITPNM2, PITRM1, PITX1, PIWIL1, PKIA, PKNOX2, PKP3, PLCB2, PLCH2, PLCL2, PLEC, PLEK, PLEKHB1, PLEKHB2, PLEKHG3, PLEKHG4B, PLEKHO1, PLIN5, PLK5, PLPPR3, PLXDC1, PLXNA1, PLXNC1, PMFBP1, PMP22, PODN, PODNL1, POLG, POLR3D, POMC, POU2AF1, POU2F3, POU3F1, POU3F3, POU5F1B, PPFIBP2, PPIAL4A, PPIF, PPL, PPP1R26, PPP2R2B, PPP2R2C, PPP2R2D, PPP2R5C, PPP3CC, PPP3R1, PPP5C, PPT1, PPT2, PRCP, PRDM1, PRDM16, PRELP, PREP, PRICKLE2, PRKAG2, PRKCZ, PRMT8, PRPF18, PRPF6, PRPH, PRR3, PRR5-ARHGAP8, PRRT1, PRRX1, PRSS16, PSAPL1, PSD2, PSD3, PSIP1, PSMB2, PTBP1, PTDSS1, PTGER1, PTH2R, PTK2, PTK7, PTPRB, PTPRN2, PTPRS, PURA, PWP1, PXDC1, PXDN, PXN, PXYLP1, PYCR1, PYCR2, QKI, QPCT, QSOX1, QTGAL, RAB11A, RAB11FIP4, RAB3C, RAB43, RAB6B, RABAC1, RAD18, RAD51B, RAI1, RAP1A, RAPGEF6, RARA, RASA3, RASSF7, RAVER2, RBFOX1, RBM12B, RBM19, RBM24, RBM28, RBM43, RBM44, RBMS1, RBMS3, RCAN1, RCBTB2, RCN1, RCOR1, RER1, RERE, RETREG1, RFX1, RFX4, RGL4, RGS10, RGS12, RGS17, RGS3, RHBDL3, RHBG, RHEB, RHOB, RHOBTB3, RIC3, RIC8B, RIIAD1, RIMBP2, RIMS1, RIMS4, RIN1, RING1, RIPOR2, RMP64, RND3, RNF113B, RNF144B, RNF187, RNF208, RNF220, RNF223, RNF26, RNF39, ROBO2, ROR2, RPH3A, RPH3AL, RPL32, RPL34, RPL35, RPL38, RPP40, RPS10-NUDT3, RPS17, RPS3, RPS6KA2, RPS6KA4, RPS6KL1, RPTOR, RRAGC, RREB1, RTKN2, RTL1, RTN4RL2, RTP5, RUNX1T1, RUNX3, RXRA, RYK, S100A11, S1PR1, SAAL1, SALL1, SAP30L, SAPCD1, SARDH, SARM1, SATB2, SCAMP1, SCAND3, SCARA5, SCGB3A1, SCLT1, SCN9A, SCNN1D, SCUBE3, SDC2, SDC3, SDCCAG8, SDHAF2, SDK2, SEC14L1, SEC14L3, SEC16A, SECTM1, SELENON, SELENOP, SEMA4C, SEMA5A, SEMA6A, SEMA6B, SEPHS1, SEPSECS, SEPTIN9, SERINC5, SERPINA1, SERPINA6, SERPINE3, SERPINF1, SERTM1, SETD7, SEZ6, SFRP2, SFSWAP, SFXN3, SFXN5, SGSM2, SGSM3, SH2D4A, SH3BP4, SH3PXD2A, SH3TC1, SHANK1, SHANK2, SHISA5, SHISA8, SHKBP1, SHOX2, SIGIRR, SIGLEC14, SIM2, SIPA1L2, SIX2, SKAP2, SKI, SKOR1, SLC10A2, SLC10A6, SLC12A5, SLC16A1, SLC16A3, SLC16A7, SLC17A8, SLC1A7, SLC22A11, SLC22A15, SLC22A23, SLC22A8, SLC25A21, SLC25A33, SLC27A3, SLC28A2, SLC35B3, SLC35C1, SLC35F3, SLC35F4, SLC35G6, SLC38A1, SLC38A10, SLC39A9, SLC43A1, SLC44A3, SLC45A1, SLC45A4, SLC46A1, SLC48A1, SLC66A3, SLC68A1, SLC6A2, SLC6A3, SLC75A1, SLC7A10, SLC7A5, SLC8A1, SLC9A3, SLC9D1, SLCO2B1, SLCO3A1, SLFNL1, SLX4, SMAD2, SMAD3, SMAD5, SMAD6, SMAD7, SMARCD3, SMG6, SMG9, SMIM24, SMIM29, SMOC2, SMYD4, SNAI2, SNAPC1, SNED1, SNN, SNRNP48, SNRPD2, SNTG2, SNX18, SNX19, SNX20, SNX9, SOAT2, SOCS3, SORBS2, SORBS3, SORCS1, SORCS2, SOX1, SOX11, SOX14, SOX2, SOX21, SOX7, SP6, SPACA3, SPACA7, SPAG4, SPATA18, SPATA19, SPEG, SPHK2, SPMIP8, SPOCD1, SPON1, SPRED3, SPRING1, SPSB1, SPTBN4, SPTBN5, SRBD1, SREBF1, SREK1, SRF, SRGAP3, SRP14, SRPRB, SRXN1, SSBP3, SSR1, ST14, ST18, ST3GAL1, ST6GAL2, ST8SIA1, ST8SIA2, ST8SIA3, STAB2, STARD4, STAT1, STAT3, STAT5A, STC2, STH, STK32C, STRN4, STUB1, STX1A, STX2, SUMO1, SUPT3H, SUSD6, SYCP2, SYNDIG1, SYNGAP1, SYNGR3, SYT16, SYT3, SYT6, SYT7, SYTL1, TAB2, TAC4, TACC1, TACC3, TACR2, TADA2B, TAF4, TAFA2, TAFA3, TAFA5, TAMALIN, TBC1D14, TBC1D16, TBCEL, TBX18, TBX5, TBXT, TCF7L1, TCHHL1, TCP11, TDRD10, TDRP, TECPR2, TET3, TEX261, TFAP2A, TFCP2L1, TFDP1, TFEB, TGFBR2, TH, THAP12, THBS4, THOC3, THUMPD2, THUMPD3, TIPARP, TLCD2, TLCD5, TLE2, TLE3, TLK1, TLR4, TLX1, TMEM121, TMEM131, TMEM132C, TMEM132D, TMEM132E, TMEM150C, TMEM151B, TMEM163, TMEM167A, TMEM17, TMEM174, TMEM18, TMEM184A, TMEM184B, TMEM185B, TMEM200A, TMEM204, TMEM235, TMEM239, TMEM260, TMEM273, TMEM53, TMEM72, TMEM80, TMOD2, TMOD3, TMTC1, TNFAIP2, TNFRSF4, TNFSF11, TNFSF14, TNK1, TNN, TNNI2, TNNT3, TNP1, TNPO3, TNR, TNRC18, TNRC6C, TNS1, TNS3, TNXB, TOLLIP, TP53BP2, TP53I11, TP63, TP73, TPCN2, TPK1, TPM1, TPO, TPPP, TPRA1, TPRG1, TRADD, TRANK1, TRAPPC12, TRAPPC5, TRAPPC9, TREML1, TRIB2, TRIM10, TRIM11, TRIM2, TRIM26, TRIM27, TRIM29, TRIM31, TRIM41, TRIM67, TRIM7, TRIP6, TRPC4AP, TRPC7, TRPV4, TSC2, TSNARE1, TSPAN18, TSPAN3, TSPAN9, TSPO, TSPYL5, TSSK3, TTC12, TTC16, TTC22, TTC29, TTC7B, TTC8, TTF1, TTLL10, TTLL11, TTLL12, TUB, TUBGCP3, TWIST2, TXNDC11, TXNIP, TXNL1, TXNRD3, UBASH3B, UBE2E2, UBE2G1, UBE2Q1, UBE2T, UBE2V2, UBE3A, UCP3, ULK1, UNC5CL, UNC5D, UNC93B1, UNCX, UNKL, UPF2, UPK1A, UQCC4, URAD, USP29, USP36, USP46, USP47, UTF1, UVRAG, VAC14, VAMP3, VAT1L, VAX2, VEGFC, VEPH1, VEZF1, VGLL4, VIP, VPS13D, VPS52, VPS53, VPS8, VRK1, VSTM4, VWA1, VWA5B1, VWA7, WASF2, WDR45B, WFDC5, WFIKKN2, WFS1, WIPF3, WLS, WNT10A, WNT11, WNT5A, WNT5B, WNT7A, WRAP73, WSCD2, XKR6, XPR1, XXYLT1, YJEFN3, YRDC, YWHAG, ZACN, ZBTB18, ZBTB32, ZBTB44, ZBTB7B, ZBTB9, ZC3H12A, ZC3H12D, ZC3H18, ZC3H3, ZCWPW2, ZDHHC11, ZDHHC14, ZFAND4, ZFAT, ZFHX3, ZFP36L1, ZFP36L2, ZFPM1, ZFYVE28, ZGLP1, ZKSCAN1, ZMAT3, ZMIZ1, ZMYM4, ZMYND15, ZMYND8, ZNF236, ZNF274, ZNF287, ZNF296, ZNF311, ZNF319, ZNF326, ZNF385C, ZNF385D, ZNF469, ZNF503, ZNF518B, ZNF598, ZNF608, ZNF618, ZNF644, ZNF648, ZNF664, ZNF70, ZNF710, ZNF718, ZNF746, ZNF750, ZNF775, ZNF778, ZNF862, ZPR1, ZSWIM9, ZZZ3
